Paper: PMC7982650 (part 44 of 45)
Source: Rummagene, which extracts columns of genes from supplementary tables. Genes are given as human symbols even where the study used another organism, and not in the table's order.

Column: Data_Sheet_2.xlsx-Table_S8-Unnamed_14
Caption: (Ishigaki et al., 2020). The details of the two GWAS data are provided in **Supplementary Table 1**  Click here for additional data file
Genes (1974): A4GALT, AAMDC, ABCA3, ABCG1, ABHD17B, ABI3BP, ABL1, ABLIM1, ABLIM3, ABO, ACADS, ACAT1, ACKR2, ACKR3, ACKR4, ACKR5, ACLY, ACO1, ACP2, ACSL5, ACSM5, ACTN1, ACVRL1, ADAM10, ADAM15, ADAM19, ADAM32, ADAM33, ADAM9, ADAMTS15, ADAMTS18, ADAMTS4, ADAMTS5, ADAMTS7, ADAMTS9, ADAMTSL3, ADCY4, ADD1, ADD3, ADGRA2, ADGRF5, ADGRG3, ADI1, ADIRF, ADM, ADRM1, AEBP1, AFAP1L1, AFDN, AHNAK, AHNAK2, AIG1, AK1, AK4, AKAP12, AKNAD1, AKR1A1, AKR1C2, AKR1C3, AKT3, ALDH1A1, ALDH1A2, ALDH2, ALDH3A1, ALDH7A1, ALPK3, ALS2CL, AMOTL1, ANAPC11, ANAPC16, ANGPT2, ANGPTL2, ANK2, ANKDD1A, ANKDD1B, ANKRD50, ANKS1A, ANKS1B, ANO10, ANTXR2, ANXA2, ANXA5, AOPEP, AP2A2, AP2B1, AP2M1, AP2S1, AP3S1, AP4M1, APH1B, APLP2, APOD, APOLD1, APP, ARAP3, ARF5, ARG2, ARHGAP21, ARHGAP23, ARHGAP29, ARHGEF10, ARHGEF11, ARHGEF12, ARHGEF7, ARID5B, ARL2, ARL4A, ARL6IP1, ARL8A, ARPC1A, ARRB1, ART4, ASAP1, ASAP2, ASB13, ASGR1, ASPH, ATF6, ATF7, ATG9A, ATL1, ATN1, ATOH8, ATOX1, ATP11A, ATP1B3, ATP5F1B, ATP5F1C, ATP5F1E, ATP5IF1, ATP5MC1, ATP5ME, ATP5MJ, ATP5MK, ATP5PD, ATP5PF, ATP5PO, ATP6V0E1, ATP6V1E1, ATP6V1F, ATP9A, ATRAID, ATXN3, AURKAIP1, B3GNT5, B3GNT7, B4GALT5, B4GAT1, B9D1, BAALC, BACE2, BAD, BAIAP2, BANF1, BBLN, BCAM, BCAP29, BCAR1, BCAT2, BCHE, BCL6B, BCL7C, BCR, BET1, BHMT2, BICD1, BID, BIRC7, BLCAP, BMI1, BMP1, BMP2K, BNIP3, BOD1, BOK, BORCS7, BRI3, BSG, BTBD3, BTBD7, BTNL8, BUD31, C12orf57, C17orf58, C17orf67, C1QTNF4, C1orf115, C1orf198, C1orf21, C20orf204, C2CD4B, C2CD4C, C2CD4D, C2orf76, C3orf52, C5orf24, C6orf141, CA11, CABLES1, CACNA1C, CADM4, CALCRL, CALD1, CALHM2, CALR, CALU, CAMK1, CAMKK2, CAMSAP2, CANX, CAPN2, CAPNS1, CAPZB, CARD10, CARD19, CARD6, CARHSP1, CASKIN2, CASP10, CAST, CASTOR1, CATSPERB, CAV1, CAV2, CAVIN1, CAVIN2, CAVIN3, CBX1, CBX5, CBY1, CCDC102A, CCDC102B, CCDC106, CCDC122, CCDC124, CCDC136, CCDC149, CCDC25, CCDC47, CCDC50, CCDC61, CCDC80, CCL14, CCL16, CCL2, CCL21, CCM2L, CCN1, CCN2, CCND1, CCPG1, CCSER2, CCT5, CCT6A, CCZ1, CD151, CD163L1, CD200, CD276, CD320, CD34, CD36, CD55, CD59, CD63, CD81, CD9, CDC25B, CDC37, CDC42, CDC42BPA, CDC42BPB, CDC42EP2, CDC42EP5, CDC50A, CDH11, CDH22, CDH5, CDK17, CDK4, CDKN1A, CDKN1C, CDKN2A, CDKN2C, CEACAM1, CEBPD, CELF4, CELSR1, CEP112, CEP68, CEP70, CES1, CETN3, CFAP46, CFAP54, CFAP97, CFDP1, CFH, CFI, CFL2, CGNL1, CH25H, CHAD, CHID1, CHMP2A, CHMP3, CHMP4B, CHMP4C, CHMP5, CHRDL2, CHST12, CHST14, CHST15, CHST8, CIBAR1, CIMAP1D, CIMIP2B, CISD1, CIT, CITED4, CKS1B, CLCN3, CLDN11, CLDN5, CLN5, CLTA, CLTB, CLTC, CLU, CMBL, CMKLR2, CMTM3, CNIH1, CNIH4, CNKSR3, CNN3, CNPY2, CNRIP1, CNTLN, CNTNAP3, CNTNAP3B, COA3, COA5, COA8, COIL, COL12A1, COL18A1, COL23A1, COL4A1, COL4A2, COL5A2, COLEC12, COMMD1, COMT, COPRS, COPS6, COPS9, COPZ2, COQ2, CORO1C, COX16, COX17, COX5A, COX5B, COX6A1, COX6B1, COX6C, COX7A1, COX7A2, COXFA4, CPAMD8, CPNE3, CPNE8, CPQ, CPTP, CRACR2B, CREB5, CRIM1, CRIP2, CRTAC1, CRYZL1, CSE1L, CSGALNACT1, CSNK1E, CSRP2, CST6, CSTB, CTDSPL, CTHRC1, CTNNA1, CTNNAL1, CTNNB1, CTNND1, CTSA, CTSF, CTSH, CTSL, CTSZ, CTTN, CTTNBP2, CTTNBP2NL, CUBN, CUEDC2, CWC15, CXCL2, CYB5B, CYB5D2, CYB5R3, CYB5R5, CYC1, CYP1B1, CYP27A1, CYP39A1, CYP4X1, CYTH2, CZIB, DAAM1, DAB2, DAD1, DBI, DBN1, DCHS1, DCTN2, DCTN3, DCTPP1, DDA1, DDAH1, DDAH2, DDB1, DDR2, DDRGK1, DDX1, DDX17, DECR2, DEGS1, DELE1, DENND2A, DENND2C, DHODH, DHX38, DIO2, DKK3, DLGAP2, DLGAP4, DLL1, DLL4, DMTN, DMWD, DNAAF4, DNAAF5, DNAJB4, DNAJB5, DNAJC12, DNAJC18, DNASE1L3, DNMBP, DOC2B, DOCK1, DOCK5, DOCK6, DOCK9, DPM2, DPM3, DPY19L1, DPYSL3, DRC11, DRC3, DSEL, DSP, DST, DSTN, DTL, DTX1, DUSP15, DUSP6, DUT, DYNC1H1, DYNC1I1, DYNC1I2, DYNC1LI2, DYNLL1, DYNLRB1, DYNLT1, DYNLT5, EBF1, EBPL, ECE1, ECHDC3, ECHS1, EDEM2, EDF1, EDN1, EDNRB, EEA1, EEF1AKMT1, EEIG1, EFCC1, EFEMP1, EFEMP2, EFHC1, EFNA1, EFNA5, EFNB2, EGFL7, EGLN3, EGR1, EHD2, EI24, EID1, EIF2S2, EIF3J, EIF4G3, EIF5A, EIF5B, EIF6, ELAPOR2, ELK3, ELMOD1, ELN, ELOB, ELOC, ELOVL1, EMC4, EMCN, EMID1, EMILIN1, EMP1, EMP2, ENDOD1, ENG, ENKUR, ENOSF1, ENTREP1, ENTREP3, ENY2, EPB41L2, EPB41L4A, EPHA2, EPHB1, EPHB4, EPHX1, EPHX4, EPN1, EPN2, EPS15, EPS8L1, ERG, ERH, ERICH1, ESD, ESPL1, ETFB, ETFRF1, ETS2, EVA1B, EXOC1, EXOC3L1, EXOC6, F11R, F2RL3, FABP4, FABP5, FADS3, FAM114A1, FAM124A, FAM162B, FAM171A1, FAM171B, FAM174B, FAM177A1, FAM209B, FAM229B, FAM234B, FAM32A, FAM3C, FAM43A, FAM89A, FAR2, FARP1, FAT4, FAXDC2, FBLIM1, FBLN2, FBLN7, FBN1, FBXL2, FBXL7, FBXO11, FBXO17, FBXO25, FCGRT, FCHO2, FDPS, FERMT2, FEZ1, FEZ2, FGD5, FGFR1, FHDC1, FHL2, FILIP1L, FIS1, FKBP10, FKBP1A, FKBP1B, FKBP1C, FKBP2, FKBP3, FKBP7, FKBP9, FLNB, FLNC, FLOT1, FLRT2, FLRT3, FLT4, FMNL2, FMOD, FN1, FOXC1, FOXC2, FOXP1, FOXP2, FREM3, FRG1, FRMD4B, FRMD6, FRY, FSCN1, FSTL1, FXYD6, FZD10, FZD4, FZD6, FZD8, FZD9, G6PC3, GABARAPL1, GABARAPL2, GADD45A, GADD45GIP1, GALNT1, GALNT10, GALNT18, GAPDH, GARRE1, GAS2L1, GAS6, GAS7, GATA2, GBA2, GCNT2, GCOM1, GCSH, GDF10, GDF15, GDPD5, GET1, GFOD2, GFUS, GGA1, GGCT, GGT5, GIMAP1, GIMAP8, GINM1, GIPC1, GIPC2, GJA1, GJC2, GLIPR2, GLIS3, GLRB, GLS, GLT8D2, GLUL, GMDS, GNA11, GNAI2, GNAS, GNB1, GNB2, GNG11, GNG12, GNG5, GOLIM4, GOPC, GPAA1, GPATCH2, GPATCH4, GPER1, GPM6A, GPR137, GPR146, GPR22, GPRC5B, GPRC5C, GPSM1, GRAP, GRAPL, GRIK1, GRIN2B, GRN, GRPEL2, GSTA4, GSTM3, GSTO1, GTF2A2, GTF2H5, GTF2I, GTF2IRD2, GUK1, GUSB, GYPC, H1-0, H1-10, H4C11, HACD3, HAPLN3, HDAC2, HDLBP, HEBP1, HEBP2, HECTD2, HES1, HES4, HHEX, HIC1, HID1, HIF3A, HINT1, HIP1, HIVEP3, HLA-E, HMBOX1, HMCN1, HMGN3, HNRNPAB, HNRNPD, HNRNPH1, HOMER3, HOXA10, HOXA5, HOXA6, HOXA7, HOXA9, HOXB7, HOXD1, HOXD3, HOXD8, HOXD9, HPF1, HPSE, HRCT1, HS3ST1, HS3ST2, HSBP1, HSD17B12, HSD3B7, HSF4, HSP90AA1, HSP90B1, HSPA12A, HSPA12B, HSPA1A, HSPA2, HSPB1, HSPG2, HSPH1, HTR2B, HTR3C, HTRA1, HTRA2, HTT, HYAL1, HYAL2, HYAL3, HYCC1, HYI, ICA1, ICAM2, ICE2, ICMT, ID1, ID3, IFI27L1, IFI6, IFITM2, IFITM3, IFT27, IFT43, IFT56, IFT57, IFT80, IFT81, IFTAP, IGF1, IGFBP4, IGFBP5, IGFBP7, IGSF3, IL15RA, IL1R1, IL33, IL34, IL6ST, IL7, INO80C, INPP1, INTS3, IPO11, IPO5, IQCE, IQCK, ISLR2, IST1, ITGA2, ITGA2B, ITGA3, ITGA5, ITGA6, ITGA8, ITGA9, ITGB1, ITGB1BP1, ITGB4, ITM2B, ITSN1, JAG1, JCAD, JPH4, JUN, JUP, KALRN, KANK1, KANK2, KANK3, KBTBD11, KCND3, KCNG2, KCNIP1, KCNN3, KCTD12, KCTD17, KDELR1, KDELR3, KDR, KHDRBS3, KIAA1586, KIAA1671, KIF17, KIF1C, KIF26A, KIF3C, KIF9, KIFAP3, KISS1, KLF2, KLF4, KLF6, KLHL14, KLHL23, KLHL3, KLKB1, KPNB1, KRAS, KRT18, KRT222, KRTAP4-11, KRTCAP2, KTN1, L3MBTL4, LAMA4, LAMB1, LAMB2, LAMC1, LAMP1, LAMTOR2, LAMTOR5, LAPTM4A, LASP1, LATS2, LAYN, LDB2, LEPR, LEPROT, LGALS1, LGALS3, LGALS7, LGALS7B, LGALS9, LGMN, LHFPL6, LIF, LIMCH1, LIMS1, LIMS3, LINGO1, LMBR1, LMNA, LMO2, LOX, LOXHD1, LPP, LRATD1, LRCH3, LRCOL1, LRMDA, LRP5, LRP6, LRPAP1, LRRC1, LRRC15, LRRC32, LRRC70, LRRC73, LRRC8A, LRRN2, LRRN4CL, LSM3, LTAP1, LTBP1, LTBP2, LTBP3, LTBP4, LTBR, LTC4S, LTF, LUC7L, LUZP1, LY96, LYL1, LYN, LYNX1, LYPD5, LYPD6, LYVE1, LZTR1, MAF, MAFB, MAFF, MAGI1, MALL, MAML1, MAML2, MAN1A1, MANBAL, MANSC1, MAP1B, MAP1LC3A, MAP3K1, MAP3K11, MAP4, MAP4K2, MAP4K4, MAP4K5, MAPK3, MAPK7, MARCKS, MARCKSL1, MARK1, MARK4, MARVELD1, MATN2, MATN3, MBD3, MBNL2, MBTPS1, MCFD2, MDFI, MDFIC, MDGA1, MDK, MDM2, ME3, MED10, MEDAG, MEF2A, MEF2C, MEGF11, MEGF6, MEGF8, MEIS2, METRNL, MFAP2, MFAP4, MFGE8, MGAT4C, MGP, MGST2, MGST3, MICAL2, MICAL3, MICOS10, MIEN1, MIER2, MIF, MIGA1, MINDY2, MISFA, MKNK2, MLLT1, MLXIP, MMP14, MMP16, MMP17, MMP2, MMRN1, MMRN2, MOCS2, MORF4L1, MORN2, MOV10L1, MPDZ, MPG, MPP7, MPRIP, MPST, MPV17, MRAS, MRC1, MRFAP1, MRPL14, MRPL15, MRPL21, MRPL27, MRPL32, MRPL33, MRPL34, MRPL36, MRPL37, MRPL41, MRPL42, MRPL51, MRPL52, MRPS11, MRPS15, MRPS16, MRPS18C, MRPS21, MRPS7, MSANTD3, MSMP, MSRA, MSRB2, MSRB3, MTCH1, MTHFD1L, MTIF3, MTLN, MTMR2, MTR, MTRF1L, MTURN, MTUS1, MTX2, MVB12A, MVB12B, MXD4, MXRA7, MYCN, MYCT1, MYDGF, MYEF2, MYH10, MYH9, MYL12B, MYL6, MYL6B, MYLK2, MYO1C, MYO1D, MYO6, MYO7A, MYZAP, MZT2B, NAA38, NAALAD2, NALCN, NARF, NAV2, NAXE, NBL1, NCKAP1, NDN, NDNF, NDRG1, NDRG4, NDST3, NDUFA11, NDUFA13, NDUFA2, NDUFA3, NDUFA8, NDUFAF2, NDUFAF3, NDUFB1, NDUFB10, NDUFB2, NDUFB4, NDUFB6, NDUFB7, NDUFC1, NDUFC2, NDUFS3, NDUFS4, NDUFS5, NDUFS6, NECTIN2, NECTIN3, NEDD8, NEIL1, NETO2, NFAT5, NFATC1, NFE2L1, NFIA, NFIB, NFIC, NFIX, NFU1, NHERF2, NHLRC3, NHP2, NICOL1, NID1, NINJ1, NINL, NIPAL2, NIPSNAP3A, NME1, NME2, NMNAT2, NNMT, NOL3, NOP10, NOTCH1, NOVA2, NOX4, NPAS2, NPAS3, NPDC1, NPNT, NPPA, NPPC, NPR1, NR2F1, NR2F2, NR2F6, NREP, NRG3, NRIP1, NRM, NRN1, NRP2, NSRP1, NT5C3B, NT5E, NTAN1, NTHL1, NTN1, NTPCR, NTS, NUCB1, NUCKS1, NUDT12, NUDT14, NUDT16, NUDT4, NUPR1, NUTF2, NXN, OAF, OBSL1, OCIAD1, ODF2L, OLFM1, OLFML1, OLFML2A, OMG, OPTN, OSBP2, OSBPL1A, OSBPL5, OSBPL6, OST4, P3H2, P3H4, P4HA3, PABPN1, PACSIN2, PAIP1, PAK1IP1, PALD1, PALM, PAM, PAPLN, PAQR7, PARD3, PARD3B, PARD6G, PARK7, PARVA, PARVB, PCBD1, PCDH12, PCDH17, PCDH7, PCDHB10, PCDHB12, PCDHB7, PCDHGA10, PCGF2, PCLO, PCNX4, PCSK6, PDCD5, PDCD6IP, PDCL, PDE1A, PDE1C, PDE2A, PDE4B, PDE4D, PDE7B, PDE9A, PDGFA, PDGFC, PDHB, PDIA5, PDK4, PDLIM1, PDLIM3, PDLIM4, PDLIM7, PDPN, PEA15, PEAK1, PEAR1, PECAM1, PEF1, PELI2, PEMT, PEPD, PERP, PET100, PEX11G, PFDN1, PFDN2, PFDN4, PGAP2, PGAP4, PGM2L1, PGM5, PHACTR2, PHACTR4, PHB1, PHF14, PHF24, PHKB, PHLDA1, PHLDA3, PHLDB2, PHPT1, PIERCE2, PIEZO1, PIEZO2, PIGX, PIGZ, PIK3C2G, PIK3R3, PINLYP, PKHD1L1, PKIA, PKIG, PKM, PKP1, PLA1A, PLA2G4C, PLA2R1, PLAAT3, PLAC9, PLAT, PLCE1, PLCG2, PLD1, PLD3, PLEC, PLEKHA4, PLEKHG1, PLEKHG3, PLEKHG5, PLEKHO2, PLIN4, PLIN5, PLPP1, PLPP2, PLPP3, PLSCR1, PLSCR4, PLXNA2, PLXNA4, PLXND1, PMEPA1, PML, PMP22, PNPLA2, PODXL, POFUT1, POGZ, POLE4, POLR1F, POLR2F, POLR2G, POLR2H, POLR2I, POLR2K, POLR2L, POMGNT1, PON2, PPARG, PPDPF, PPFIBP1, PPIA, PPIB, PPIC, PPL, PPM1F, PPP1R13L, PPP1R14B, PPP1R2, PPP2CB, PPP2R5B, PPP3CA, PRADC1, PRCP, PRDM5, PRDX1, PRDX2, PRDX5, PRKAA2, PRKAR1A, PRKAR1B, PRKCZ, PRKG1, PRKRA, PROCR, PROS1, PROX1, PRPSAP1, PRR5, PRSS23, PRUNE2, PRXL2A, PRXL2B, PRXL2C, PSEN2, PSENEN, PSMA2, PSMA7, PSMB1, PSMB5, PSMB6, PSMC3, PSMD1, PSMG4, PSORS1C1, PTDSS2, PTGDS, PTGFRN, PTK2, PTK7, PTMS, PTOV1, PTPA, PTPN11, PTPN14, PTPN21, PTPN3, PTPRB, PTPRE, PTPRN2, PTPRS, PTS, PTTG1IP, PTX3, PXDN, PXMP2, PXN, QKI, QSOX1, QTRT1, RAB11A, RAB11B, RAB11FIP1, RAB11FIP5, RAB13, RAB15, RAB1A, RAB2A, RAB31, RAB5C, RAB6A, RAB6B, RABAC1, RABGAP1, RAC1, RAD23A, RADIL, RAI14, RALA, RALBP1, RALGAPA2, RAMP2, RAMP3, RANBP1, RAPGEF5, RARRES2, RASD1, RASGRF1, RASGRP3, RASIP1, RASSF10, RASSF9, RBBP9, RBFOX2, RBM42, RBMS1, RBMS2, RBMS3, RBP1, RBPMS, RBX1, RCAN1, RCN1, RCN2, RDX, RECK, RECQL4, REEP1, REEP3, REEP5, RELN, REP15, RERE, RET, RETSAT, REXO2, RFC1, RFNG, RGL2, RGS12, RGS16, RHBDD3, RHBDF1, RHEB, RHOA, RHOC, RHOD, RHOJ, RILP, RIMS1, RIPOR1, RIPPLY2, RNASEH2A, RNASEH2C, RNF112, RNF141, RNF152, RNF181, RNF7, RNH1, ROBO3, ROBO4, ROCK2, ROGDI, ROMO1, RP9, RPAIN, RPF2, RPGRIP1, RPH3AL, RPL26L1, RPN1, RPP30, RPP40, RPS27L, RPS6KA2, RRAS, RSU1, RTF2, RTKN, RTL10, RTN3, RTN4, RTRAF, RUFY1, RUFY2, RUNX1T1, RWDD1, RYR2, S100A10, S100A13, S100A16, S100A6, S100P, S1PR1, SAMD4A, SASH1, SBDS, SBF2, SBSPON, SCAMP5, SCAND1, SCARA3, SCARB2, SCARF1, SCARF2, SCCPDH, SCG3, SCGB3A1, SCN11A, SCN1B, SCN3A, SCN3B, SCN9A, SCNN1B, SCOC, SDC3, SDCBP, SDCCAG8, SDF2, SEC13, SEC14L2, SEC22C, SEC61B, SEC61G, SEC62, SELENOM, SELENON, SELENOP, SELENOW, SEMA3A, SEMA3D, SEMA6A, SEPHS1, SERF2, SERINC2, SERPINB6, SERPING1, SERPINH1, SETD7, SETD9, SFRP1, SFT2D2, SFXN3, SGCD, SGCE, SGIP1, SH2B3, SH2D3C, SH3BGRL2, SH3D19, SH3GL1, SH3PXD2A, SH3PXD2B, SH3RF3, SHANK3, SHARPIN, SHC1, SHC2, SHE, SHISA2, SIN3B, SIRPA, SIRT2, SIVA1, SKAP2, SKI, SKIC8, SKP1, SLC12A4, SLC16A11, SLC22A23, SLC24A1, SLC25A13, SLC25A37, SLC25A39, SLC25A4, SLC26A4, SLC27A3, SLC2A10, SLC2A12, SLC30A3, SLC35B1, SLC35E4, SLC35F6, SLC35G2, SLC38A1, SLC38A2, SLC38A4, SLC39A1, SLC41A1, SLC41A3, SLC43A3, SLC44A2, SLC45A3, SLC4A11, SLC60A1, SLC7A1, SLC8B1, SLC9A9, SLC9D1, SLCO2B1, SLIRP, SLPI, SMAD1, SMAD9, SMAGP, SMARCA2, SMC4, SMIM10L1, SMIM19, SMIM30, SMOC1, SMTN, SMYD2, SNAI2, SNCA, SNCAIP, SNCB, SNCG, SNRPB2, SNRPE, SNRPF, SNRPG, SNTB2, SNTG2, SNU13, SNX16, SNX2, SNX25, SNX3, SNX33, SNX7, SOBP, SOCS2, SOCS6, SORBS3, SOX18, SOX21, SOX4, SOX7, SP6, SPATC1L, SPC25, SPESP1, SPHK1, SPR, SPSB1, SPTAN1, SPTBN1, SPTLC2, SQOR, SQSTM1, SREK1IP1, SRGAP3, SRI, SRM, SRP14, SSB, SSBP3, SSH1, ST3GAL6, ST6GALNAC3, ST6GALNAC4, STAB1, STAB2, STAP2, STARD7, STAU1, STC1, STK25, STK32B, STMN1, STON2, STOX2, STT3A, STX7, STXBP1, STXBP6, SUGT1, SULF2, SULT1C4, SUMO1, SUMO2, SUMO3, SUN1, SV2B, SVIL, SYNCRIP, SYNE1, SYNE3, SYNJ2BP, SYNM, SYPL1, SYT1, SYT15, SZRD1, TAC3, TACR2, TACSTD2, TAL1, TANC1, TANC2, TAOK2, TASOR2, TAX1BP3, TBC1D16, TBC1D4, TBC1D9B, TBCA, TBCB, TBL1XR1, TBX1, TCAF1, TCEA2, TCF4, TCF7L1, TDRD10, TEAD1, TEAD2, TEAD4, TEK, TENM3, TFF3, TFPI, TFPT, TGFB1I1, TGFB3, TGFBR2, TGFBRAP1, TGM2, THAP12, THBD, THBS1, THBS4, THEM5, THEM6, THSD1, THSD4, TIE1, TIMM21, TIMM8B, TIMP2, TIMP3, TINAGL1, TIPE1, TIPE3, TJP1, TLCD5, TLE1, TLL1, TLNRD1, TLR4, TM2D2, TM4SF1, TM4SF18, TM6SF1, TMA7, TMBIM1, TMBIM4, TMED3, TMEM100, TMEM109, TMEM115, TMEM120A, TMEM123, TMEM126B, TMEM132A, TMEM140, TMEM141, TMEM147, TMEM14A, TMEM14C, TMEM184B, TMEM185B, TMEM204, TMEM205, TMEM217, TMEM25, TMEM255B, TMEM256, TMEM258, TMEM44, TMEM45A, TMEM50A, TMEM54, TMEM65, TMEM67, TMEM98, TMOD1, TMOD2, TMSB10, TMTC1, TNFAIP1, TNFRSF11A, TNFSF12, TNIP2, TNS1, TNS2, TNXB, TOM1L2, TP53I11, TP53I3, TPBG, TPBGL, TPD52L2, TPGS1, TPM1, TPM4, TPST1, TRA2A, TRAF3IP2, TRAPPC3L, TRIB2, TRIL, TRIM24, TRIM47, TRIO, TRIOBP, TRIP6, TRMT112, TRMT9B, TRPC6, TSC22D1, TSHZ2, TSHZ3, TSKU, TSLIG3A, TSPAN11, TSPAN12, TSPAN14, TSPAN15, TSPAN18, TSPAN3, TSPAN4, TSPAN5, TSPAN9, TSPO, TTC1, TTC28, TTF1, TTYH3, TUBA1A, TUBB, TUBB4B, TUBB6, TUBG1, TUSC1, TVP23C, TWF1, TXN, TXNDC12, TXNDC9, TXNL4A, TXNL4B, TXNRD2, TYMS, UACA, UBA6, UBAP1L, UBAP2, UBC, UBE2M, UBE2U, UBL5, UBR3, UBTD1, UBXN6, UFD1, UGP2, UHRF2, UNC5A, UNC5B, UQCC2, UQCC5, UQCR11, UQCRB, UQCRQ, URM1, UROD, USHBP1, USP13, USP22, USP33, USP53, UTRN, VAMP3, VAMP5, VANGL1, VAT1, VAV3, VCP, VDAC3, VGLL4, VIM, VKORC1, VPS25, VPS35L, VPS37A, VSIG10, VSTM4, VWF, WARS1, WASF2, WASF3, WDR49, WDR83OS, WFS1, WLS, WNT2, WRNIP1, WTIP, WWTR1, YAP1, YBX1, YBX3, YES1, YIF1A, YIPF3, YWHAE, YWHAH, YWHAQ, ZBED11, ZBTB47, ZBTB7C, ZC2HC1A, ZCCHC14, ZCRB1, ZDHHC14, ZDHHC17, ZDHHC21, ZDHHC24, ZDHHC3, ZEB1, ZFHX3, ZFPM2, ZFYVE21, ZFYVE9, ZMAT3, ZMAT4, ZMIZ1, ZMYND8, ZNF22, ZNF273, ZNF285, ZNF3, ZNF385D, ZNF423, ZNF428, ZNF467, ZNF521, ZNF580, ZNF582, ZNF706, ZNF883, ZNF99, ZNHIT1, ZP3, ZSCAN18, ZSCAN30, ZSWIM7, ZSWIM8

Column: Data_Sheet_2.xlsx-Table_S8-Unnamed_15
Caption: (Ishigaki et al., 2020). The details of the two GWAS data are provided in **Supplementary Table 1**  Click here for additional data file
Genes (1893): A1BG, ABCA7, ABCB10, ABHD15, ABHD18, ABI2, ABRACL, ABTB2, ACAA1, ACADM, ACADVL, ACLY, ACOT7, ACP5, ACSBG1, ACSF3, ACY3, ACYP2, ADA, ADA2, ADAM19, ADAT3, ADCK2, ADCY3, ADCY7, ADD1, ADGRG5, ADGRL1, ADI1, ADK, ADPGK, AEBP1, AFF3, AFF4, AFTPH, AGER, AGO1, AGPAT2, AGPAT5, AHCY, AHI1, AHRR, AHSA1, AIRIM, AKAP9, AKIRIN1, AKIRIN2, AKNA, AKR7A2, ALDH2, ALDH5A1, ALG2, ALG5, ALKBH7, ALOX5AP, AMDHD2, AMIGO2, AMZ1, ANAPC11, ANKLE2, ANKRD11, ANKRD12, ANKRD26, ANKRD53, ANTXR2, ANXA11, AP1S3, AP3B1, AP3S1, AP5M1, APAF1, APBB1IP, APEX1, APH1A, APP, APPL1, APRT, ARF1, ARF3, ARF4, ARFGAP3, ARHGAP1, ARHGAP17, ARHGAP24, ARHGAP27, ARHGAP9, ARID1A, ARID1B, ARID2, ARID3A, ARID4B, ARID5A, ARK2N, ARL11, ARL4C, ARL5C, ARL6IP1, ARL6IP6, ARMC10, ARMC5, ARMH1, ARPC1B, ARPC3, ARPC5, ARPP21, ARRDC5, ARSB, ASB7, ASIC3, ASIP, ASPH, ASPHD2, ASPM, ASPNAT, ATAD2B, ATF5, ATG101, ATG12, ATG2A, ATG4C, ATG4D, ATOSA, ATP10A, ATP11B, ATP13A1, ATP13A2, ATP1B3, ATP2A1, ATP2A3, ATP5F1A, ATP5F1B, ATP5F1E, ATP5MC1, ATP5MC3, ATP5MF, ATP5MG, ATP5MJ, ATP6V0A1, ATP6V0B, ATP6V0E1, ATP6V1A, ATP6V1G1, ATP8A1, ATPAF2, AUTS2, AVEN, AZIN1, AZIN2, B3GALNT2, B3GNT2, B4GALT1, B4GALT3, BACC1, BAG1, BAIAP2, BANP, BAZ1B, BAZ2A, BAZ2B, BCAT2, BCL11A, BCL7A, BEND6, BFSP2, BID, BIK, BIRC6, BLK, BLNK, BLTP2, BORCS7, BRCA2, BRD4, BRI3, BRI3BP, BRK1, BSPRY, BST2, BTAF1, BTG2, BTLA, BUB1B, BUD23, BZW2, C11orf24, C11orf58, C12orf75, C15orf62, C19orf53, C19orf81, C1GALT1, C1QBP, C1orf162, C2orf81, C4orf36, C5orf15, C6orf62, CA8, CADM4, CALHM6, CALM2, CALR, CAMKK1, CAND1, CANX, CAPG, CAPN15, CAPRIN1, CAPZA1, CARD11, CAT, CBFA2T3, CBX4, CBX6, CCAR1, CCDC102B, CCDC112, CCDC14, CCDC152, CCDC18, CCDC183, CCDC186, CCDC50, CCDC57, CCDC69, CCDC88A, CCDC88B, CCNI, CCNL1, CCP110, CCR2, CCR3, CCR5, CCS, CCSAP, CD164, CD180, CD2AP, CD300A, CD300LB, CD36, CD37, CD4, CD53, CD55, CD68, CD74, CD83, CDC123, CDC14A, CDC40, CDCA7L, CDH23, CDHR5, CDK12, CDK2AP2, CDK9, CDKN1A, CDKN2D, CDYL, CELF2, CENPE, CEP126, CEP128, CEP152, CEP43, CERS6, CFAP119, CFAP251, CFAP410, CFAP68, CGAS, CHAF1A, CHAMP1, CHCHD1, CHCHD10, CHCHD2, CHCHD3, CHCHD7, CHCT1, CHD1L, CHD2, CHD4, CHD9, CHGB, CHML, CHMP1B, CHMP4B, CHMP5, CHPF, CHPF2, CHPT1, CHRAC1, CHST11, CIAO2A, CIAO2B, CIB2, CIITA, CKAP2, CKS1B, CKS2, CLASP2, CLASRP, CLEC16A, CLEC4C, CLIC3, CLN8, CLPTM1, CLTC, CMKLR1, CNDP2, CNOT1, CNOT3, CNOT8, CNP, CNPY3, CNTNAP1, CNTRL, CNTROB, COBLL1, COL24A1, COL26A1, COL6A3, COLGALT1, COMMD3, COMMD6, COMT, COPA, COPB1, COPE, COPG1, COPZ1, COQ4, CORO1A, CORO1C, COX17, COX4I1, COX5A, COX7A2, COX7A2L, CPED1, CPNE3, CPNE9, CPSF2, CPSF6, CPSF7, CREB3L2, CRELD2, CREM, CRIP1, CRYBG3, CRYM, CSDE1, CSF2RB, CSNK1E, CSNK1G2, CST3, CTBP1, CTCF, CTDNEP1, CTNNBL1, CTNS, CTPS1, CTSB, CTSC, CTSV, CTSZ, CUEDC1, CUX1, CUX2, CXCR4, CXXC5, CYB561A3, CYBA, CYFIP2, CYP20A1, CYP2U1, CYP46A1, CYRIA, CYRIB, CYTH4, CYYR1, DAAM1, DAB2, DACH1, DAP, DAPK2, DAPP1, DBF4B, DBI, DBNL, DCAF12, DCAF6, DCAF7, DCK, DCLRE1C, DCPS, DDA1, DDAH2, DDB1, DDI2, DDOST, DDT, DDX17, DDX27, DDX51, DEDD2, DEF8, DENND4B, DENND5B, DERL3, DFFA, DGKZ, DHRS7, DHTKD1, DIMT1, DIPK2A, DLST, DMTF1, DMXL1, DMXL2, DNA2, DNAJA1, DNAJB11, DNAJB9, DNAJC1, DNAJC12, DNAJC19, DNAJC3, DNAJC4, DNAJC7, DNASE1L3, DNHD1, DNM2, DNMT3A, DOCK2, DOCK8, DPP7, DPPA4, DR1, DRC8, DRD4, DSN1, DTNBP1, DTWD1, DTX2, DUS1L, DUSP22, DUSP5, DUSP7, DYRK3, DYRK4, E2F2, E2F5, EAF2, ECHDC1, EDEM1, EEF1A1, EEF1B2, EEF1D, EEF2, EEF2K, EFHC1, EGLN3, EIF1, EIF1B, EIF2AK4, EIF2D, EIF2S2, EIF3A, EIF3D, EIF3F, EIF3L, EIF3M, EIF4A3, EIF4EBP1, EIF4ENIF1, EIF4G1, EIF4G3, EIF5, EIF6, EIPR1, ELL, ELOF1, ELP2, ELP3, EMB, EMC7, EMILIN1, EMILIN2, ENAM, ENPP2, ENTPD4, ENY2, EP300, EP400, EPHA2, EPHB1, EPS8L2, ERCC1, ERGIC3, ERH, ERLN, ERN1, ERO1B, ERP29, ETV2, ETV6, EXOSC5, FAABTP, FAAH, FAAP20, FADS1, FAM13B, FAM174C, FAM177B, FAM221B, FAM53C, FAM81A, FASTKD1, FAU, FBL, FBRS, FBRSL1, FBXL19, FBXW5, FCER1A, FCER1G, FCGRT, FCHSD2, FCRLA, FECH, FERMT3, FES, FEZ2, FGD2, FHIP1A, FIP1L1, FKBP2, FKBP3, FKBP5, FLNB, FLT3, FMN1, FMNL3, FNBP4, FOXK2, FOXRED2, FRYL, FTCDNL1, FTH1, FUT7, FUZ, FZD3, G6PC3, GAB1, GAB2, GABARAP, GABARAPL2, GALK1, GALNT2, GALNT3, GALNT7, GAPT, GAS6, GATAD2B, GCHFR, GDF11, GDI2, GFPT1, GGA2, GGA3, GGH, GGNBP2, GHRL, GLCCI1, GLG1, GLIPR1, GLO1, GLRX5, GLT1D1, GLT8D1, GMCL1, GMPPB, GNA12, GNA15, GNAS, GNB1, GNG5, GNG7, GNL2, GNL3, GON7, GORASP2, GPAA1, GPATCH11, GPBP1, GPN3, GPR183, GPR55, GPSM3, GPX1, GPX7, GRAMD1B, GRB2, GRIN1, GRINA, GRK3, GRN, GRSF1, GTF2A1, GTF2A2, GTF2B, GTF2E2, GTF2I, GTF3A, GUCA1A, GUCY1A1, GUCY2D, GZMB, H2AC15, H2AC16, H2AZ2, H2BC15, H2BC21, H2BC5, H3-3A, H4C3, HADH, HAGH, HAPSTR1, HAUS1, HCN2, HDAC3, HDAC5, HDAC9, HDGF, HEATR1, HEATR5B, HELLS, HERPUD1, HESX1, HHAT, HHEX, HIC2, HIGD1A, HINT1, HINT2, HIP1, HIPK1, HIRA, HLA-DMA, HLA-DMB, HLA-DOA, HLA-DPA1, HLA-DPB1, HLA-DQA1, HLA-DQA2, HLA-DQB1, HLA-DQB2, HLA-DRA, HLA-DRB1, HLA-DRB5, HM13, HMGA1, HMGN1, HMGN2, HMGN3, HMHB1, HMSD, HNRNPA0, HNRNPA1, HNRNPAB, HNRNPUL1, HOXB2, HPS3, HPS4, HRH2, HS3ST1, HS3ST3B1, HSDL2, HSP90B1, HSPA13, HSPA5, HSPH1, HTR3A, HVCN1, HYOU1, IDE, IDH3A, IFIT2, IFNAR1, IFNAR2, IFNLR1, IFRD1, IGF2R, IGFBP3, IGFLR1, IGSF10, IKBKB, IKZF1, IL10RA, IL10RB, IL16, IL18R1, IL6R, ILF2, IMMP2L, IMPACT, INPP4A, INSM1, INSYN2A, INTS10, INTS6, IPO4, IQCE, IQGAP2, IQSEC1, IQSEC3, IREB2, IRF2BP2, IRF2BPL, IRF4, IRF7, IRF8, ISCA2, ITCH, ITGAE, ITM2C, ITPR1, ITPR2, IVD, JAK2, JAML, JAZF1, JCHAIN, JKAMP, JMJD1C, JTB, JUND, KANK1, KATNBL1, KCNA5, KCNG2, KCNK1, KCNK10, KCNK17, KCTD5, KDELR2, KDM1A, KDM2B, KDM3A, KDM3B, KDM4B, KDM5A, KDM6B, KHDC4, KHDRBS1, KHDRBS2, KIAA0513, KIAA0930, KIAA1958, KIAA2013, KIF20B, KIF26B, KIF5B, KIRREL3, KLC4, KLF13, KLF16, KLHDC4, KLHL6, KLK1, KMO, KMT2D, KPNA2, KPTN, KRI1, KRT5, KTI12, KYNU, L3MBTL3, LAIR1, LAMP5, LAMTOR1, LANCL1, LARS1, LCMT2, LCN12, LCNL1, LDAH, LDHB, LDLRAD4, LEMD3, LETM1, LGMN, LHFPL2, LILRA4, LILRB1, LILRB4, LIMD1, LMAN1, LMAN2, LMNB1, LMNB2, LNPEP, LPGAT1, LPXN, LRCH4, LRIF1, LRP8, LRR1, LRRC26, LRRC34, LRRC36, LRRC45, LRRC58, LRRC61, LRRFIP1, LRRK1, LSM1, LSM10, LSM4, LSM5, LSM8, LSMEM1, LSP1, LTA4H, LTAP1, LTB, LTK, LTV1, LUC7L3, LY6G6C, LY9, LY96, LYN, LYPLA1, LYSMD2, M6PR, MACROH2A1, MAD2L2, MAFK, MAGOHB, MALRD1, MAN2A1, MAN2B1, MANF, MAP1A, MAP2K1, MAP2K3, MAP2K6, MAP3K2, MAP4K1, MAP7D1, MAPK1IP1L, MAPKAPK2, MAPKAPK3, MAPRE1, MAPRE2, MAST3, MBP, MCC, MCM5, MCOLN2, MDC1, MDFIC, MDH2, MDM4, MDN1, MED12L, MED13L, MED26, MED30, MEF2C, MEF2D, METTL21A, METTL3, MFSD12, MFSD2A, MGAT1, MGAT2, MGAT4A, MGME1, MGST1, MGST2, MIA3, MIB2, MICAL1, MIDEAS, MIF4GD, MIIP, MILR1, MIS18BP1, MKKS, MKRN2, MLEC, MLF2, MLXIP, MME, MMP11, MMP23B, MNAT1, MNMIP1, MOB1A, MOB1B, MOXD1, MPEG1, MPG, MPIG6B, MPZL1, MREG, MRNIP, MRPL16, MRPL23, MRPL34, MRPL36, MRPS12, MRPS16, MRPS33, MRPS34, MRPS5, MRPS6, MRPS7, MRTFA, MS4A4A, MS4A6A, MSMP, MSRB1, MTCL2, MTDH, MTIF3, MTMR14, MTMR9, MTOR, MTPN, MTURN, MX1, MX2, MXD4, MYADM, MYB, MYBL2, MYCBP, MYCL, MYD88, MYDGF, MYEF2, MYH15, MYL11, MYL12A, MYL6B, MYO15B, MYO1E, MYO9A, MZB1, N4BP2, N4BP2L1, N4BP3, NAA40, NACA, NACA2, NADK, NAGA, NAGK, NANOG, NANS, NAP1L1, NAPA, NAPB, NAPSA, NAT9, NBPF10, NBPF14, NBPF20, NCF1, NCF4, NCKAP1L, NCKAP5L, NCLN, NCOA1, NCOA4, NDUFA7, NDUFA9, NDUFAF3, NDUFAF8, NDUFB6, NDUFS3, NDUFS6, NDUFV2, NECTIN1, NEDD8, NEGR1, NEK8, NENF, NEURL1, NFAT5, NFATC2IP, NFKBID, NFX1, NGLY1, NHLRC4, NHP2, NIBAN3, NIN, NIPA1, NIPA2, NIPAL3, NKIRAS2, NLRP7, NME4, NME8, NNT, NOMO3, NOP56, NOPCHAP1, NOTCH2, NOTCH4, NPC1, NPC2, NPIPB5, NPM1, NR3C1, NR4A3, NRDC, NREP, NRP1, NSMCE1, NSMCE3, NSUN2, NT5DC4, NTM, NUCB2, NUDCD2, NUDT1, NUDT12, NUDT17, NUDT22, NUDT5, NUFIP2, NUP160, NUP210, NUP42, NUS1, OAS1, OAZ1, ODC1, OPN3, ORAI2, ORAI3, ORMDL1, OS9, OSBPL8, OSBPL9, OST4, OSTC, OTULINL, OXGR1, OXR1, P2RX1, P2RY14, P2RY6, P3H2, P4HB, PABPC1, PABPN1, PACC1, PACSIN1, PADI4, PAFAH2, PAG1, PAIP1, PAIP2B, PALD1, PAN3, PANX2, PAPLN, PARG, PARK7, PARP10, PARVB, PARVG, PAXX, PBRM1, PBX2, PBX3, PCCB, PCDH9, PCDHGA12, PCM1, PCMTD1, PCNT, PCNX1, PCNX4, PCSK4, PDCD2, PDCD2L, PDCD4, PDE1B, PDE4B, PDIA3, PDIA4, PDPK1, PDS5A, PFDN2, PFKFB2, PFKL, PGD, PGGT1B, PGLS, PGM2L1, PHACTR1, PHB1, PHB2, PHC3, PHLPP2, PHTF1, PHYKPL, PI4KA, PIAS1, PIGN, PIGO, PIGX, PIK3AP1, PIK3CD, PIK3CG, PIP4P2, PIP5K1A, PJVK, PLA2G4A, PLAAT3, PLAC8, PLAGL2, PLAUR, PLCB4, PLD4, PLEK, PLEKHA2, PLEKHD1, PLEKHJ1, PLEKHO1, PLIN3, PLXNA4, PMAIP1, PMEPA1, PMF1, PNISR, PNN, PNOC, PODXL2, POLB, POLD1, POLD2, POLE, POLE3, POLG, POLK, POLM, POLR2A, POLR2J3, POM121, POMC, POMGNT1, PPARA, PPCDC, PPHLN1, PPIA, PPIB, PPM1G, PPM1J, PPM1K, PPP1R10, PPP1R14A, PPP1R14B, PPP1R14C, PPP1R15A, PPP1R16B, PPP1R2, PPP2R2D, PPP2R3A, PPP3CC, PPP3R1, PPP4R3B, PPP6R1, PPP6R3, PRAG1, PRDM8, PRDX6, PRELID3B, PRKAR2B, PRKCB, PRKCD, PRKRA, PRMT2IP, PRMT6, PRMT7, PRMT9, PROC, PRPF40A, PRPF8, PRR14L, PRR4, PRXL2A, PSAP, PSENEN, PSMA2, PSMB10, PSMB4, PSMB8, PSMD3, PTBP3, PTCRA, PTDSS1, PTEN, PTGDS, PTK7, PTPMT1, PTPN1, PTPN2, PTPRE, PTPRO, PTPRS, PTRHD1, PXK, PYCARD, PYCR2, PYGM, QDPR, QKI, R3HDM1, RAB11FIP1, RAB15, RAB34, RAB38, RAB4B, RAB5B, RAB8A, RABGAP1L, RABL2A, RABL6, RACK1, RAD51AP1, RANBP2, RAP1GAP2, RAP1GDS1, RASD1, RASGEF1B, RASGRP2, RASSF2, RBAK, RBBP4, RBBP6, RBIS, RBM26, RBM27, RBM38, RBM6, RBX1, RDH14, RECQL5, REL, RELL2, RELT, REPIN1, RER1, RET, RFLNB, RFTN1, RFWD3, RFXANK, RFXAP, RGPD5, RGS1, RGS10, RGS13, RGS18, RGS19, RGS2, RGS7, RHBDD1, RHBDF2, RHEX, RHOF, RICTOR, RILP, RIMS3, RINL, RIOX2, RIPOR1, RIPOR2, RMC1, RMDN1, RMDN3, RNASE6, RNASEH2B, RNASET2, RNF11, RNF130, RNF138, RNF144B, RNF149, RNF166, RNF5, RNFT1, ROCK1, RPA1, RPL10A, RPL11, RPL13, RPL13A, RPL15, RPL18, RPL18A, RPL19, RPL21, RPL22, RPL22L1, RPL23, RPL23A, RPL24, RPL26, RPL27, RPL27A, RPL29, RPL3, RPL30, RPL35, RPL35A, RPL37, RPL37A, RPL4, RPL5, RPL6, RPL7, RPL7A, RPL9, RPLP0, RPLP1, RPN1, RPN2, RPP25, RPRD2, RPS10, RPS11, RPS12, RPS13, RPS14, RPS15A, RPS16, RPS17, RPS19, RPS2, RPS20, RPS21, RPS23, RPS24, RPS27, RPS27A, RPS28, RPS3A, RPS5, RPS6, RPS6KA1, RPS6KA4, RPS7, RPS8, RPS9, RPSA, RPTOR, RRAGC, RRBP1, RREB1, RRP7A, RSKR, RTF2, RUBCN, RUBCNL, RUFY3, RUFY4, RUNDC1, RUNX1, RUNX2, RWDD4, RYBP, S100A5, S100PBP, SAMHD1, SAP130, SAP18, SAP30BP, SBNO2, SC5D, SCAF11, SCAI, SCAMP2, SCAMP4, SCAMP5, SCARA5, SCARB1, SCARB2, SCFD1, SCN9A, SCNM1, SCRN1, SCT, SCYL3, SDE2, SDHAF3, SDK2, SDR39U1, SEC11C, SEC13, SEC16A, SEC23A, SEC23B, SEC24B, SEC31A, SEC61A1, SEC61B, SEC61G, SEC63, SECISBP2L, SEL1L3, SELENOH, SELENOS, SELL, SELPLG, SEMA3C, SEMA5A, SEMA7A, SENP2, SENP6, SEPHS1, SERF2, SERP1, SERPINB8, SERPINF1, SERPINF2, SERTAD2, SET, SETBP1, SF3B5, SFMBT2, SFPQ, SFT2D1, SFT2D2, SGF29, SGSM3, SH2B3, SH2D3C, SH3TC1, SHD, SHTN1, SIDT1, SIGLEC5, SIGLEC6, SIK1, SINHCAF, SIRAL2, SIRPB1, SIRT2, SIT1, SIVA1, SKAP2, SKOR1, SLA2, SLAIN1, SLAMF7, SLC12A3, SLC15A2, SLC15A4, SLC18A2, SLC18B1, SLC1A4, SLC1A5, SLC20A1, SLC23A1, SLC25A20, SLC25A28, SLC2A1, SLC2A11, SLC2A6, SLC2A8, SLC2A9, SLC30A5, SLC32A1, SLC33A1, SLC35C1, SLC35E1, SLC35E2B, SLC35E3, SLC35F3, SLC35H1, SLC37A1, SLC38A1, SLC38A2, SLC39A10, SLC39A3, SLC39A6, SLC41A2, SLC43A3, SLC44A2, SLC47A1, SLC4A3, SLC4A5, SLC52A2, SLC5A3, SLC66A1, SLC66A2, SLC67A2, SLC71A2, SLC7A1, SLC7A11, SLC7A5, SLC7A6, SLC8B1, SLC9C2, SLFN11, SLIT1, SLITRK5, SLX9, SMARCAL1, SMARCB1, SMARCC1, SMC6, SMCO4, SMCR8, SMG1, SMG7, SMIM14, SMIM26, SMIM3, SMIM5, SMIM7, SMOC1, SMPD3, SMU1, SNAP29, SNCA, SND1, SNRNP25, SNRPE, SNRPN, SNTA1, SNX16, SNX17, SNX18, SNX20, SNX29, SNX3, SNX9, SORL1, SOX4, SP110, SP3, SP4, SPAG7, SPATS2, SPCS1, SPCS3, SPG11, SPHK1, SPIB, SPINT2, SPMIP4, SPN, SPNS3, SPRED2, SRC, SRD5A1, SRGAP2, SRGAP2B, SRGN, SRP14, SRP19, SRPRA, SRSF9, SS18L1, SSNA1, SSR1, SSR2, SSR3, SSX2IP, ST14, ST3GAL2, ST3GAL4, ST6GALNAC4, STAMBPL1, STAP1, STAT2, STK11IP, STMN1, STOX1, STRBP, STT3A, STT3B, STX18, STX7, SUB1, SUGP1, SULF2, SUMO3, SUPT5H, SURF1, SUSD1, SUZ12, SVIP, SYK, SYMPK, SYNGR1, SYNGR2, SYS1, SYVN1, TACC1, TAF10, TAF8, TAGLN2, TALDO1, TAMALIN, TAOK3, TAP1, TARBP1, TATDN3, TBC1D14, TBC1D32, TBC1D4, TBC1D7, TBC1D9, TBCA, TBL1XR1, TBX19, TCEA1, TCERG1, TCF25, TCF3, TCF4, TCL1A, TCL1B, TCOF1, TDRD1, TENT4A, TEP1, TET2, TEX2, TFEC, TFPT, TFRC, TGFBI, TGIF2, THEMIS2, THOC6, THOC7, TIFAB, TIGD3, TIMM13, TIMM23B, TLE3, TLK1, TLR10, TLR9, TM7SF2, TM9SF2, TM9SF3, TMBIM6, TMCO1, TMED10, TMED2, TMED3, TMED9, TMEM106A, TMEM109, TMEM129, TMEM131, TMEM132B, TMEM138, TMEM141, TMEM144, TMEM14C, TMEM167A, TMEM168, TMEM170B, TMEM175, TMEM201, TMEM208, TMEM210, TMEM243, TMEM258, TMEM268, TMEM38B, TMEM39B, TMEM53, TMEM63A, TMEM8B, TMIGD2, TMUB2, TMX1, TMX3, TNFRSF17, TNFRSF21, TNFSF13B, TNKS2, TNNI2, TNPO2, TNRC6B, TOB2, TOP1, TOP1MT, TOP2B, TOR3A, TP53, TP53BP1, TP53I11, TP53I13, TPCN2, TPM2, TPP1, TPST2, TPT1, TRABD, TRAF4, TRAM1, TRAPPC1, TRAPPC9, TRDMT1, TREML2, TRERF1, TRIM14, TRIM22, TRIM33, TRIM38, TRIM44, TRIM61, TRIM72, TRIM8, TRIT1, TRMT1, TRPM2, TRPV1, TSEN34, TSPAN13, TSPAN3, TTC14, TTC17, TTC24, TTC3, TTC39A, TTC39C, TTC7A, TTYH2, TUBB6, TUBG1, TULP4, TUSC2, TUT4, TWF2, TXLNA, TXN, TXNL4A, TXNRD1, TYROBP, U2AF1, U2AF1L4, UBA52, UBAC2, UBE2D2, UBE2E2, UBE2E3, UBE2I, UBE2J1, UBE2K, UBE2L3, UBE2Q1, UBE2S, UBE2W, UBE3A, UBFD1, UBL5, UBL7, UCHL3, UCK2, UCP2, UGCG, UHMK1, UHRF1, ULK1, UNC119, UNC93B1, UPK3A, USF1, USF2, USF3, USP15, USP24, USP32, USP36, USP7, UST, UTP6, UVRAG, VAMP8, VASH2, VAV1, VAV3, VCL, VCP, VDAC3, VEGFB, VEZF1, VIPR2, VPS13C, VPS36, VPS51, WASF1, WASHC4, WDFY2, WDFY4, WDR1, WDR26, WDR41, WDR47, WDR49, WDR6, WDR81, WNT10A, XBP1, XPNPEP1, XPNPEP3, XXYLT1, YIF1B, YPEL1, YPEL5, YTHDF2, YWHAZ, ZBTB10, ZBTB18, ZBTB21, ZC3H18, ZC3HAV1, ZDHHC12, ZDHHC14, ZDHHC17, ZDHHC21, ZDHHC23, ZDHHC24, ZDHHC4, ZDHHC8, ZEB2, ZFAT, ZFP36, ZFYVE26, ZIK1, ZMIZ2, ZMYM2, ZMYM4, ZMYND8, ZNF10, ZNF124, ZNF138, ZNF148, ZNF154, ZNF165, ZNF175, ZNF207, ZNF217, ZNF22, ZNF292, ZNF296, ZNF331, ZNF33A, ZNF385C, ZNF394, ZNF428, ZNF431, ZNF500, ZNF506, ZNF556, ZNF574, ZNF589, ZNF655, ZNF672, ZNF706, ZNF714, ZNF730, ZNF736, ZNF775, ZNF785, ZNF789, ZNF791, ZNF852, ZNF91, ZNRF2, ZRANB3, ZSCAN16
